Paper: PMC10150242 (part 4 of 6)
Source: Rummagene, which extracts columns of genes from supplementary tables. Genes are given as human symbols even where the study used another organism, and not in the table's order.

Column: mcr-22-0635_supplementary_table_s3_suppst3.xlsx-Log2_Ratios-Gene_names
Caption: Proteomics MeT5A isogenics and MPM cell lines  Click here for additional data file
Genes (2466): ANP32E SEC62 MRPL44 HDLBP EXOSC8 ASPSCR1 OSBPL8 RPL7A PIGS NDUFB8 NUP98 PFKL MMP14 ZNF706 NOP10 CPOX TMEM70 NUDT1 TXNDC12 STX12 PXYLP1 TRIP13 GLG1 ARPC5 ADRM1 DHX30 FKBP2 STAU1 GTPBP1 ELAC2 ADISSP ISCA1 RBX1 NKX6-1 SS18L1 FAU LMO7 RPL7L1 BASP1 ALDH3A2 COX5A NDUFB1 HSPB1 PSMB7 EXOSC4 NAE1 CYC1 SLC25A5 FERRY3 PCBD1 HNRNPA0 MAK16 NXF1 VPS28 GSDMD HDGFL2 DSTN GABARAPL2 TTC1 EPHX1 GTPBP10 MYH14 RPL11 KCNK1 HNRNPA3 PRPF40A NUP160 LMNB2 UNC45A UCHL1 RAB23 BICD2 GFUS ACAT2 MSH6 ACTR1A EEF1G TP53 PLOD2 WDR1 MRPS11 XPOT RAI14 NCKAP1 GOT2 MIX23 CMBL EFHD2 CLNS1A AKR1B1 TSPO LYPLAL1 DYNC1H1 DNAJC13 NDUFA8 LIMCH1 CSDE1 UBL4A SRRM2 NMT1 CCDC124 HUWE1 MCM6 TNPO3 MRPL23 CRKL GYS1 PGRMC1 TMED9 CBX1 GTPBP4 PACSIN2 SMARCC2 SSRP1 CHD4 AFG2A UBXN7 SF3B2 COL1A1 ANXA10 LARS1 NDUFB11 PDCD10 FAH LYPLA1 NDUFA3 MRPS15 ADD1 OPA1 ATG9A NDUFS6 RPS27 NOLC1 TMEM14C SDCBP TMEM214 VPS25 ISG15 STIP1 GLIPR2 MRPS18C RPS11 IPO4 MRPL37 PSMC6 CCN1 NDUFB3 LGALS3BP RIN1 DHX9 MRPL19 DLGAP5 GLO1 FBL NANS PLAA EIF2B1 ANXA7 RAB39A EWSR1 ARHGDIA SNAP23 CFL1 PSMB4 ANXA3 SERPINH1 LARP1 PDS5A PDCL3 ATP5ME NUP85 CTNNBL1 KIF4A RAB34 DTYMK CMC1 CDIPT CISD3 MRPL40 PTPN1 TRIM25 SSR4 EIF4G1 OGA FERMT2 PSMC1 NPEPPS MGST3 IDH1 PDXP RELCH NARS1 POLR2C LSM6 ACTR3 PCBP2 MEST SLC25A1 SLC3A2 PLGRKT LARP4 RPRD1B COA7 IDH3B FNDC3B SNX6 UBE2S CCT8 EEF2 SRSF2 HGS MRPL38 CIAPIN1 UTP18 UCHL5 MAVS NOP56 SF3B3 KARS1 PLCG1 DNAJC7 FSCN1 PDS5B MRPS18A ANXA4 NSFL1C CPNE7 PAWR HEBP1 PSMD2 TPT1 PPP1CB CCT5 ADCK1 PGM3 RPL18A MAFF SRP9 MON2 XRCC1 PLS3 MRPL28 SNRNP70 DNM2 SNRPA POP7 LHPP OVCA2 ACADM CPPED1 MRPL45 DRAP1 WDR12 SDHB RPA2 CHAMP1 GEMIN5 DHX16 TMEM109 NUP153 LANCL1 IGF2BP2 U2SURP CGNL1 HSPA4 HSPE1 NDUFS3 YTHDF3 TAF6 GRHPR ITGA3 KPNA2 EIF2B5 BROX NEDD4 DUSP23 FTL RPL24 DDX3X GNL3 PPP2R1A UTP20 PTRHD1 RAB35 PFDN6 IPO5 EIF3E SCYL2 NUP107 TXNDC17 DYNLT1 RCC1 MYH10 DDX39A ALDH7A1 PSMA3 SMS C11orf98 JUP PRKACA TPD52 GSS MTHFS PFDN5 ETHE1 NUP155 S100A10 EIF4A2 CNPY2 FAM120A LRSAM1 AAK1 ANXA5 PTPN23 CD109 PUS7 ATP5PD INPPL1 SLC25A11 CAPZB LEMD2 ARHGAP17 EIF3G GUCY2F WAPL USP14 NDUFB6 EXOSC9 CHCHD3 WDR77 ATP6AP2 SSB EPHA2 ENO1 SLC16A3 IRF2BPL GTF2I RAP2B PRKCSH ZBTB7C PRKDC ADH6 AIMP2 TMTC3 APOBEC3G LAMC1 TBL2 BCLAF1 MSRB3 KGD4 NDUFA6 CLTA RAD23B GCLC NCAPG TK1 SLC35A4 RANBP2 FCGR1A TRIM23 RPL35A PPP6C FASTKD4 EXOC1 NOL11 ACOT7 CENPV GPX4 NDUFB4 SLC25A10 ATXN10 GCN1 RAB3GAP1 CHMP6 MYO9B PABPC4 CTSD HDHD5 HMGB3 DUSP3 DNAAF8 DRG2 VARS1 QNG1 AAR2 DST HIBADH PDHA1 RNF214 SEPHS1 FANCI CCT7 SUCLA2 ITGB1 ACTR2 CALU SYNE1 HLTF CIAO2B YWHAH CEP290 LRP1 SOD2 PREP NCAPD3 STX7 IFT27 MBOAT7 TAX1BP3 PARP2 MRPS24 GPD2 YBX1 HMBS BAZ1B MATR3 SRI THADA RPS2 CAV1 RFC3 ITCH RFC4 IGSF8 MAGT1 GET3 CAB39 RBM25 DPYSL2 KIF11 PHB2 TOR1AIP2 DEGS1 RAB21 C12orf57 CNOT9 CNBP GAPDH ITGB6 NT5C2 TARS1 GADD45GIP1 PARP14 SYNGR1 SAFB NT5DC1 DCUN1D1 S100A16 EIF3M ZW10 SEC23A SMARCAD1 GBF1 ARL8B BCAT1 RTN3 SNRPA1 CSE1L QSOX2 CBR1 CSPG4 NDUFS1 MCM4 MACF1 ERP29 PPIB CCT2 MRPL43 MYO1B PPID KHSRP REXO2 LETM1 SLC25A6 TP53RK MRPL2 RPL34 ITGAM ASS1 BCL2L1 ADI1 PSMA5 IGF2BP3 ECH1 RNASEH2C FHL1 PKM AIFM1 UHRF1 PARP6 SEC61G DHX15 VTA1 NPC2 BUB3 ACSF2 NDUFA13 TLN1 TPM4 PHLDB1 HIPK4 NDUFB7 PAICS UQCRB PSPC1 MT-CO2 RPL21 BST2 ERO1A KMT2A FANCD2 UFD1 DDX27 TOP2A ISOC2 FLII SQSTM1 POLR1C GNAI3 NDUFA7 CAPZA2 DUT GAMT PODXL EEF1B2 STAT3 MTPN TUBB8 NIPSNAP1 TNS4 CAPG ILF2 SERPINB1 OSBPL9 COASY NAA50 PIN1 CNP RPS18 MRPS6 EEF1D SFN EIF2B4 NAA15 BTF3 CLIC4 SUN2 PFDN1 PLS1 WASHC5 DSP SBDS OGDH H1-0 FLNC LIMK1 RPS9 NASP DBI TIMM44 POLRMT RUFY1 ATP1A1 DLST UBA6 MRPL3 TWF1 BRK1 RPP30 STAT1 PPIE GOLPH3 PAFAH1B2 ESYT1 RPS3 PMPCA LGALS1 SSU72 HSPA2 RUVBL2 FBLL1 SYMPK XPNPEP1 TOMM70 ANKFY1 NQO1 GNAS ITGB4 EMC8 DDRGK1 FIS1 EIF4H STMN1 NPLOC4 TFAM SRSF1 SYF2 CLUH YWHAZ MBD3 NRDC GNA13 CCDC91 MAT2A PRKAR2A HMOX2 SNRPC ACTN4 DERA PSMG2 RSU1 COPS8 DDX5 YWHAB ERI1 UFL1 PDCD11 DDX47 MECP2 MRPL39 SMIM5 RPS14 SAR1A ADAR HIP1R MRPL9 SEC13 TIPRL TMPO DDX54 BTF3L4 MYO1E TGFB1I1 RPS23 DHRS2 HDDC2 RDH11 SELENOW PIGT MGST1 MLC1 DCTD ATP5F1B STRAP RPS5 CARS1 CMSS1 MTREX ACAT1 RPLP2 LRRFIP1 ACACA PSAT1 LUC7L3 LIG1 CAVIN1 ACTBL2 AK1 PBDC1 SUMF2 CEP131 PRKG1 DBN1 POFUT1 UROD COX7A2L SEC24A FUOM ANP32A OGFR BANF1 TIGAR TPR PDCD5 UTP11 GALK1 FTSJ3 VDAC2 CLIC1 RAB18 CIAO2A RPL22 PDHB PICALM VDAC1 PDF NUDC BCAT2 CD59 ABRACL GSN NUTF2 HSPE1-MOB4 IVD COXFA4 LAMTOR1 EMC6 PGP CSNK2A2 MT-ATP8 DDX6 SERBP1 ATXN2 MAP1B GATD1 PPIH SNRPD2 ENAH GCLM PPIL3 SMIM20 DYNC1LI2 ADAM9 SUPT5H PSMB8 NUDT2 CRYZ POTEI LSM1 SLC1A5 TSLIG3B SUCLG2 TASOR2 TAF15 SEC16A CYGB TOMM22 H1-10 SLC25A4 PXN NAP1L1 NUP188 RPL5 GOT1 HDGF ACTB SART3 POLB MYG1 RPL9 TPM3 SPTAN1 RALB CCDC88A MRPL47 BCAM ESYT2 PABPC3 TOMM40 RCC2 NDUFB9 MYH7B MED23 PSMC5 PCM1 AKR1A1 EIF4A3 SEC61B RPN2 PRKAR1A GAR1 ABCF2 BLVRB RAB32 SRSF7 ADSS2 WDR36 MAGED2 EIF5B COLGALT1 PYM1 MAP4 RPL3 PFDN2 ASCC2 RANBP1 AP2B1 TCOF1 SUCLG1 PLOD3 RPS8 TARS2 MDC1 CFL2 TRIM33 PYCR1 COX20 SKP1 CYB5A CEP164 FAM91A1 FAHD1 PSMA6 WASHC4 COG3 ALKBH5 RPA3 MARCKS HNRNPUL1 S100A6 ACTL6A SORD NOSIP RPS24 TMED4 CPNE1 UPP1 S100A11 SMC1A EDF1 KNTC1 ETFB RAB5C PDLIM2 SLK TXNRD1 LSM3 LMAN1 PCID2 SYNCRIP RTN1 COPB2 CTR9 GGT5 SURF4 TST EIF3K HYOU1 SFRP1 NUP205 P4HA2 TAGLN MRPS14 APMAP CDC42 CDK4 RPS12 KPNA1 LSM5 COPZ1 MAPK1 DLG1 SUPT6H TGM2 HNRNPH1 DDX50 MRPS10 OCIAD1 TRIM4 UBE2V2 L2HGDH THBD PYGL RAB24 RPS4Y2 ARF6 CD9 CLIP1 ATP6V0D1 RAB14 RPE XTBD1 APEH ADNP TXN PNPT1 UBXN1 SPR CHCHD2 VCP SCP2 RRAS2 SEC24C CSTF3 MAPRE1 URB2 ELMOD1 SMNDC1 AP3S1 SFXN3 P4HA1 GSTO1 ALDH1A3 LONP1 SYAP1 GDI1 GSR RPL23A IFT81 KPNA4 NUMA1 RPRD2 DNPEP OGT CHAF1B ASF1B AHCTF1 ACTG1 SPTBN1 CTNND1 MIF MED22 CIAO1 KRT18 NUDT5 H3-7 XPO6 CRADD ACAP2 TALDO1 WDFY1 NUCLEOLIN DCUN1D5 KIF15 SELENOO NUP88 MYL6 KIF21B RBM26 MLXIP PSMC3 TOP1 DVL2 PSMB6 MTHFD1 ACP1 NUCB1 CUL3 ATAD3A DDX1 TMEM230 COX6C DDX23 QDPR CTPS1 XRN1 GRB2 MRPL15 EPB41L2 IARS2 PUF60 SPC24 DOLPP1 DHPS MESD LARS2 CRTAP TYMS PAN3 DEK TRAPPC3 CPSF1 MTCH2 RAB8B FANCA SNX3 DPP9 APOB LSM12 MLEC DIMT1 CALD1 CPNE3 MED18 GTF2A2 STRN3 MELTF TSN TUBGCP2 PFN2 PLEC ATP5MG METAP1 PCYOX1 ANLN REEP5 CIRBP SEL1L SCCPDH PGAM1 GBP7 PPP4R1 ANKHD1 TUSC2 INA BAX WDR3 FGF2 EIF3F NDRG3 AP1M1 MRPL1 CNN3 COPS3 OSBP ENY2 GAA BAG2 COPE DDX18 FAM162A LRRC59 CTCF EIF3D FAM50A COPG1 COL4A2 PRKAA1 ATP5F1A RRP9 ALDOC UAP1 CPAP POLR3A SERPINE1 SART1 MYBBP1A LDHB WDHD1 PMPCB TGFBR3 EHD4 RSL1D1 PGM1 PLOD1 PLCB3 PRRC1 DPYSL3 SYNGR2 ACO2 TXNL1 SLIRP GALE TES SCRIB UBE2O PSIP1 PHPT1 RFTN1 SDHA NAA20 OSTC GPI UBE2C NHERF1 ERGIC1 TNFAIP2 SHMT1 CGGBP1 RLF PABPN1 MINPP1 AKR1B15 GPS1 CYB5B PAPSS1 HSD17B4 PTPRF ARFGAP3 RPL7 TBCD PHGDH TTC9C TTI1 TRUB1 BNIP3 UQCRC2 TMEM97 ATP5PO AGPS BAG6 PTPMT1 NQO2 DLD DRG1 PSMA2 MRPL11 TRNT1 HINT2 ARPC3 PRMT1 ABHD14B SDC4 NONO ALYREF PHAX NNMT CBX3 MRPL32 ZNRD2 SFXN1 SEC24B UBR4 MANF DECR1 SH3BGRL3 THOC2 MAP7D1 NIF3L1 ZC3HAV1 HADHA TPM1 RANBP3 PCNP PRPF19 EIF4B SSBP1 KIF5B PSMA1 TBL3 PARP1 TOP2B EPS8L2 NIBAN2 AKR1B10 SRA1 AHNAK2 ARL6IP5 BCAS2 INF2 THUMPD1 MCM7 METTL1 ANXA11 PPP1CC COX4I1 PSMD3 COTL1 RACK1 BIN3 LMAN2 DCTN2 DOCK5 EXOSC5 PAAF1 P4HB LRPPRC SMAD4 VAMP8 OTUB1 NSF SF3B5 MRPL13 BSG GRWD1 NAPRT RPS25 AATF SUGP2 RRM2 MRPL18 TRMT6 STT3A HIKESHI USP10 MCM5 PSMD6 TIMM8A SF3A3 NDUFA2 DHRS7 RBM12 NDUFA11 TNPO2 EIF4A1 MRPL53 CACYBP PFKM AP3B1 MARCKSL1 FBXO6 CKAP4 VKORC1 CIMIP2C ATP1B3 AAMDC DDX42 ELMOD2 APRT LASP1 UBE4A PPA1 ZNF185 ACAA2 HNRNPDL MRPS12 SERPINB6 COPB1 OXCT1 TRAK1 ITPR3 GGCT RAB6B DNAJC8 PRPF38A RPS7 ZC3H14 BCL2L13 H1-4 NUDT16L1 CAPN2 U2AF2 SUPT4H1 MTX1 PSME3 TUFM FEN1 TPGS1 TP53BP1 PDCD2L PEF1 TPP2 NME1 HK1 ACYP1 RO60 PSMD14 GTF2F2 DENR LAMP1 TPI1 GART PAFAH1B1 H2BC14 RPS28 CD44 RPAP1 NME3 SRSF3 TLR1 CHP1 VPS29 ELOB UQCC1 RUVBL1 NOP58 RTRAF PYCR3 ATG3 GFPT1 ABCD3 EIF3L FAM32A DNAAF5 GSTM3 AK4 SUPT16H EGFR LMNB1 PTGES3 MRPL49 UBA3 KLC1 FLNB FLOT2 ARFIP1 CILP2 MSN TSR1 ELOC PTK7 RRP12 AP1B1 RRBP1 PFN1 PDXK CEBPZ CBS CROCC HMGB2 AP1S1 ERH NCBP2 PNPO MOGS UBAP2 PNP SDF2L1 TBC1D9B CARD11 TXNDC5 TUBB4A SH2D4A FBLN2 JPT1 ADSL PARK7 SNX4 PSMB2 GIGYF2 RPL18 MKKS HNRNPD SPPL2A IARS1 TRA2B ALDOA EIF2S1 UFM1 HSDL2 CDC42BPA MRPL46 TSEN34 PXMP2 RPL26L1 BLMH MYDGF DDX17 CLINT1 ATP5MF-PTCD1 PGK1 RPL4 PGAM5 HYPK CD55 DCTPP1 EIF6 PRPF3 NOC2L DDX3Y PPP2R5D VBP1 ADARB1 RBM28 SEC22B MRPS5 CUTA MMS19 MRPS2 MAP1S DYNLL1 MPST VAPB CCAR2 ADCK2 PLPBP SMARCC1 DNAJA1 EPPK1 PDCD6 UCK2 BLVRA CSTB RPL8 FUS HIBCH ILK HK2 YWHAQ IMPDH2 CEP63 HADHB MRPL10 RPL32 MAP2K2 TRMT112 PSMG1 KPNB1 MMAB HOOK3 ATP5IF1 G6PD LTA4H UQCRQ MRPS34 UBL5 CRK PELP1 RPL10 VDAC3 ARHGAP23 RAE1 OPLAH XAB2 COPS2 RPL28 ANP32B HPRT1 DARS2 PAXX CHMP5 MAT2B BUD31 CTNNB1 UXT RPL27 HDDC3 PARG PPP1R7 RPS21 FUBP1 RPS13 DNAJB1 UQCC3 SAE1 NSUN2 NUDCD2 NAMPT GAPVD1 PSPH DHX38 PPP5C GINS1 SSR3 DDX39B MRPL17 COPA IL18 TFG DYNC1LI1 ETF1 HINT1 RTN4 HNRNPK TAB1 NIT1 NENF PRAF2 FTH1 ALDH18A1 ATL2 MCAM CPSF2 COX5B PRRC2C CUL2 ACSL3 OSTF1 XPO7 ROCK2 MCM3 SPCS3 PSMC4 SNU13 USP5 TMSB10 ABCF1 PCLAF PCMT1 PPP1R13L PPT1 SEC23IP ECHS1 DCTN3 ARF5 NOL7 DDX10 MACROD1 YKT6 TNPO1 HNRNPAB SERPINB9 ACTR1B SRP72 LSM2 PPIC SDHD TRMT61A TCP1 LDHA PPFIA4 TUBB6 SFPQ CBX5 UBTF XRCC5 PSMA4 RAB5B SHMT2 RALY HAUS2 TRAPPC5 SND1 NCBP1 PRDX4 DBNL CNOT1 NACA RAB13 MYO1C RABIF BCAP31 ABHD10 MVP H1-2 IPO11 XPO5 DNM1L TOMM34 ME2 IQGAP1 SKIC8 NIT2 CDV3 CEBPB NEK9 MTX2 DPP3 COPS7B CD2AP CMPK1 SYPL1 PRPF6 DCK SCARB2 SF1 RPL37 P3H3 SMARCA4 NSA2 EIF1 TMEM126A NIPSNAP2 GLS CYCS MCTS1 H2AC21 TIMM17B RAB8A MCM2 SIN3A EIF2AK2 POLD1 MRPL21 CDO1 CTSB PES1 POLE4 HEATR1 TARDBP VKORC1L1 IPO7 PRG4 S100A13 SCRN1 EPN3 ITPA FKBP10 CORO1C EXOSC10 RRM1 PXDN MFN1 NOL6 DPY30 UQCRC1 LSM7 PTK2 GEMIN6 ATP5MK NOC3L XRCC6 GLTP RBM15 UBE2T SACK1H PSMB1 RAB7A RBM3 RNF213 EMD NCAPD2 DDX51 DNAJC9 RAD50 EIF3H FHL2 COA3 NUP133 SRP19 PHB1 CAPRIN1 SRM VAT1 DAP3 TAGLN2 AHCY PEDS1 RFC1 MRPS23 LPP RPS15A FDXR CBFB RPL10A CCT3 SNAPIN ASCC1 COMMD9 RPS29 NDUFV2 TEX10 TKT COPS7A AJUBA SLC7A5 AFG3L2 GANAB AP3D1 ARL3 RHEB MRI1 RPL29 PPFIA1 PPP6R3 CKAP5 PSMB3 FKBP11 QRICH1 IFT25 PTGES2 EIF5 TSPAN10 THRAP3 NDUFAF3 TMEM256 PSME2 TMEM263 ATP6V1E1 NOP2 PSMD9 GNL1 TAGLN3 PPM1G H3C15 EIF3A SP140L SAMM50 KRTCAP2 SRSF9 MRPL22 EIF4E ALCAM MRE11 CS WDR82 HSPA8 PDIA4 ITPRIPL1 RAB3GAP2 GMFB VPS45 HMMR SPAG9 MTHFD1L PLP2 ACTN1 SNX1 NUP43 STUB1 TMED5 POLR2B ZDHHC7 HLA-A ATIC MTFP1 POLR2G MTHFD2 PIN4 CALR NAT10 COX6B1 RPS27L CHMP4A FAF2 SUB1 CUL5 STRN4 PTGES COMT PPP4C RAN HSPH1 RRAS CAND2 GOLGB1 EMG1 FLT1 CFAP20 PLIN3 PRPF8 ARCN1 ELOVL5 MED1 MAOA PBK ITGAV RPP38 IDE KIAA2013 RPL15 CYB5R3 XPO1 MMUT GSTP1 TAF4 PEA15 TFRC DNAH5 RPL27A GRPEL1 TRAPPC6B PSMD7 FLYWCH2 FASN CCT4 IK C8orf82 SF3B6 ATXN2L STAG2 KATNAL2 CDCP1 POFUT2 CARM1 ARF4 MDH1 RPA1 IER3IP1 TTN GPC1 GLRX3 IPO9 RPS6 USP7 CDH2 SCO1 S100A2 UGGT1 SRSF5 NUDT15 TIMCC UBFD1 PPIF COIL PCNA PITPNB LAMTOR2 TIMM9 UCHL3 PRDX6 RTF1 ARFRP1 PREB ECE1 NRBP1 FKBP3 EZR MYADM WARS1 PCBP1 SNRPF SNX12 POGZ UMPS SNX2 LAMP2 FAM3C ARL1 RPS20 TUBB4B COQ7 MPRIP UGP2 EXOSC3 CZIB RAVER1 PPP1R12A APOO EIF4G2 RAB3B C1QBP NUBPL SLC44A2 AARS1 MRPS28 ILF3 ARFGAP1 RAB1A GLB1 PGM2 APEX1 TUBB NIPSNAP3A HIP1 FKBP4 SAP18 POR NDUFA5 OCRL SPART SOD1 PVR PIK3C3 GLOD4 PA2G4 CRAT CTSA RARS1 EXOSC6 TMEM11 ERP44 LAMTOR4 PDLIM4 ARPC2 SMC2 RHOT2 ICAM1 PHF5A DDX24 AXL CAPNS1 PTGR1 CTSZ ADK TRIM28 UPF1 LLGL1 IGLL5 H1-5 PPAT RFC2 SLC25A24 CFAP44 SNRPB2 CRIP2 CHORDC1 FBXO2 TMX1 TOMM20 H1-3 USP39 LIMA1 GOLGA7 DPCD RBP4 EMC1 ATP6V1A PRDX3 ZYX EMC2 UBA1 WNK1 GFM1 CKB HADH NOP16 CLTC DCTN6 MTA2 DARS1 LAMA5 PSMD5 MYCBP SYNE2 FN1 PRDX2 YWHAG RBIS CDK2 IGF2R NOL3 COPG2 ZC3H4 UBE2Z AQR HSP90B1 TAF5 PALLD SNRPD3 DDX21 MRPS35 TMOD3 PEX11B DPM1 RNH1 ISOC1 G3BP1 FH HP1BP3 CDK5 DYNLL2 CDKN2A FLOT1 TRIP10 LYRM7 RPL13 UBA2 HNRNPF GMPPA NUP37 NELFB KPNA6 PGD TBCB AGFG1 NEMF CARHSP1 KDM1A ACIN1 MMS22L SARNP NAGK CPSF3 TSG101 SRRT ZRANB3 AGRN VIM GMPS AP2A1 EHD2 NT5C IFI35 AK2 MDK DHTKD1 APOM NDUFA9 FN3KRP CHMP2A THEM6 GMPPB HMGCL RPL36 TMEM43 SDC1 UBE2M SRSF6 DNAJB11 G3BP2 HAUS6 CAST HSD17B10 SLC25A3 CDC37 MYH9 TMED2 NR2C2AP RNPEP LAS1L CHERP KHDRBS1 IQGAP2 HELLS RNF114 CYRIB FARSA ADH5 PYCR2 FHOD1 HNRNPR PSME1 VASN CLIC3 TPX2 TRAP1 IRF3 MRPS7 HNRNPM RPS4Y1 ABHD11 MRPS27 ATP6V1G1 MAPK3 RPS6KA3 DNAH1 TSTD1 NTMT1 RANGAP1 PEPD GMPR2 IMP3 PDIA6 EIF3B MACROH2A1 PRPS1 CISD1 CUL1 SRP14 EXOSC2 ACOT9 ELAVL1 SNX24 DNAJA3 PFAS COL12A1 ATAD1 ACO1 CKAP2 EXOC4 PUDP CAND1 HNRNPA2B1 FKBP5 ARL8A PRPS2 MRPS26 API5 AHSA1 ALDH1B1 TCHH AIMP1 NHP2 LIG3 GNB1 NAXE TPRKB ARHGEF2 PRDX1 FLNA DMD MRPS25 DIABLO WDR5 MRPL48 RDX DAD1 NUBP2 MAPK1IP1L PNPLA7 SMC3 RHOG COL6A1 PPIA CAP1 GPX1 PSMD4 NTPCR DCXR PDCD6IP EIF2D SON CNN2 RPL14 TOR1AIP1 VCL BRIX1 RPL38 SAFB2 SRP54 ARL2BP STOM NDUFB2 MT-ATP6 HSPD1 ATP5F1D DDX46 NDUFA12 BCAR1 TOMM6 CANX SGTA EXOSC1 COPS4 MRPL4 LGALS3 LAGE3 HIGD1A SNRPD1 COPS6 NDUFA10 TMED10 MAP2K1 PDLIM1 MYO1D PPP1CA MRPL34 NDUFS2 ESD PSMD8 PTBP1 VAPA DHCR7 CBR3 OXA1L PTMA RALA LYZ PALM2AKAP2 VASP BZW1 F11R UBAP2L RPL23 TIMM10 DKC1 AHNAK RPS15 PC MAD2L1 NUP214 RABL3 FKBP15 SSR1 HSPBP1 MACROH2A2 HTRA1 DKK1 GNAI1 RPLP1 AKAP17A SCAMP2 PAFAH1B3 PSAP SCEL PRDX5 MROH1 NUDT21 POLD2 HMGA1 USO1 BCS1L EFTUD2 GUK1 CPSF6 PGRMC2 AP1G1 ARAP1 ARPC5L SF3B1 LIMS1 HSPA9 LYPLA2 ZFR SEC11A CISD2 ACAD9 SLC25A17 RTCB APOL2 POLR2H DNAJA2 EEF1A2 DNAJC10 TXLNA VPS35 EIF2S2 EML4 SNAP29 CNPY3 NTRK3 HNRNPH3 EIF3J PIK3C2A PRMT5 CTNNA2 NOL9 RPL31 PPIL1 CAPZA1 EPRS1 PLVAP NCAPH SEC31A GDI2 PSMC2 WDR18 THOC6 PRKAG1 OLA1 SUGT1 VAMP7 RBM14 IMPA1 RTTN MDN1 MCRIP2 POP1 MRPL41 DLAT PSMB5 ANXA1 NDUFV1 ACADVL ABHD12 HNRNPH2 DCBLD2 EBP CNOT12 MYL9 BZW2 RPL12 UACA KTN1 RPS3A PSMA7 MDH2 PSMD12 SRPRB NCBP3 RANBP9 NAA25 MRPL58 FDPS GNPDA1 SMCHD1 CIZ1 ANKRD26 TSFM RNASE4 SPCS2 RAB3D RRP1B THNSL2 IDH2 PMVK REEP6 DYNC1I2 RACGAP1 SAP130 UFC1 PROCR USP9X IDH3A SLC2A1 ACOT13 MTDH ETFA AIP SEC63 PSMD13 ABCE1 CEP250 HSP90AA1 BID LACTB2 CPS1 RHOA ATP5F1C ROMO1 MSH2 ATG7 NUP210 MPG HAGH PURB UQCR10 RIC8A GRSF1 UTRN CASP3 LSM4 DDAH1 GINS4 RBM8A H3C1 YARS1 TIMM13 NDUFS7 RDH13 GATD3 SDR39U1 PTTG1IP H4C1 LIN7C SF3A1 HACD3 CENPF TANC1 RPN1 PARVA EDC4 RBM39 MRTO4 LYRM4 OAT BCCIP DNM1 PTPN12 NIP7 STOML2 STMN2 PSMG3 LMNA PDPR CSRP1 CTTN WDR43 NAPA ELP1 PDAP1 MIMS1 PDIA3 HIGD2A NSDHL SNRPE CSRP2 NPM1 CPD GNG12 PSMF1 TUBB3 RPL30 PSMD11 CNDP2 PEBP1 BRI3BP POLE3 EBNA1BP2 INCENP ALDH16A1 DDB1 ITGA11 C5 HNRNPL MYOF PFKP C19orf53 PRKRA TCERG1 PNMA2 RPL6 POLR2E KIF2A RNASEH2A CAPN1 EEA1 NGDN GNPNAT1 CCT6A CCDC9 PPME1 RAB10 B2M HAT1 DNAJC19 PAPSS2 YWHAE ABCG2 TBCA XRN2 NUP93 AKR7A2 GSTK1 DSG2 MTA1 FNBP1L PRPSAP2 IMMT DDOST NPM3 ANXA6 COX17 ZNF326 SLC39A7 DNPH1 WBP11 HCFC1 EMC4 PCK2 PDLIM5 ARPC1B DDAH2 TMEM33 FNTA TIMM8B DIAPH1 AK3 VPS26A PITRM1 PGLS MAD1L1 FAHD2A ITGA5 KCTD12 CHRAC1 VTI1B PYGB FARSB PSMD1 THOP1 RPL19 CLTB RNF20 EIF3I SULT1C3 ASNS ARPC1A SRP68 GPAM TJP2 AARS2 NXN TSNAX BAD ATP5PB HM13 UGDH AASDHPPT ALDH2 TMEM65 HSD17B12 TOMM7 MTAP AKAP12 PTMS PNN IRS1 PABPC1 IAH1 MMGT1 MRPL20 SMC4 GBE1 UBE2I RIF1 NDUFB10 SRRM1 EXOC6B TMCO1 TWF2 HSP90AB1 AP2M1 CES2 PRPSAP1 PWP2 MRPL14 MKI67 LSM8 CHTOP TACO1 ZC3H11A HSPA5 GOLGA2 RPS4X TPD52L2 NDRG1 ACLY PDLIM7 NDUFS8 HNRNPC CLTCL1 ACBD3 ACOT8 TIMM50 RPS6KA1 DPM3 SNRNP200 UBE2K NUDCD1 BPNT1 CAD LAP3 RPL35 PTRH2 RPS19 CDC5L ELOVL1 SLTM DAZAP1 THUMPD3 GNB2 HNRNPU LRRC47 TNS3 MRPS16 MRPL27 CHMP4B SLC25A13 MRPL16 RFC5 ATP5MF RPP14 TECR CTNNA1

Column: mcr-22-0635_supplementary_table_s3_suppst3.xlsx-Changing_C3_1_and_C5_1-Gene_names
Caption: Proteomics MeT5A isogenics and MPM cell lines  Click here for additional data file
Genes (58): BCL2L13 DNM1 AHNAK2 EEF1B2 PTK7 EXOC6B EIF3J RPS4Y2 DSG2 EEF1G FKBP5 CYB5A PTPRF SET SDC4 HTRA1 TASOR2 TGM2 PLOD2 RAP2B FN1 MDK HSDL2 CAV1 CRIP2 CD109 FHL2 ECPAS SRSF6 AK4 AK1 ANXA10 IDH1 RTN4 H1-3 TAGLN NIBAN2 PTGES2 SFRP1 SLC25A24 ANLN GSTM1 TNFAIP2 DHFR IGF2BP3 STOM FAM162A AKR1B10 CPPED1 UBR4 KPNA4 GBE1 ALDOC NT5C SERPINB6 SERPINE1 ADD1 UBL5

Column: mcr-22-0635_supplementary_table_s3_suppst3.xlsx-Raw_data-Gene_names
Caption: Proteomics MeT5A isogenics and MPM cell lines  Click here for additional data file
Genes (1867): PRKAR1A LMNB1 NONO PCLAF SQSTM1 ARFGAP1 PFN1 KHDRBS1 RAB13 SRRT PFKM CRK RCC2 PHB2 SUPT16H CNN2 OLA1 ATP5PD RPS4Y1 RAB10 FHL1 EDIL3 EEF1G CD2AP CORO1B LDHB ENO1 NDUFA8 EGFR CALD1 CLEC3B EXOSC4 ACSL3 SMARCB1 TOR1AIP1 DIP2B PFKL ATF7IP SRP14 HSP90AB1 TSR2 TUBB4B JUND EIF2S1 ABI1 ATP5F1A PDLIM7 CBX5 RNASEH2A GOLGA2 VIM PNP LMAN1 THRAP3 GALNT2 IFI16 VPS29 HNRNPL SF3A1 FSCN1 CIZ1 ATP5F1B ELAC2 RDH11 IARS2 CLIC4 AP1S1 PTK7 PPP6R1 SRRM2 ATIC RPS27L AIMP2 CCNB1 CAP1 GLRX3 ABCE1 MARK2 FNDC3A DSTN PSEN1 UBA2 LSM3 RPL23 SNRNP200 GTF2I JMJD6 TJP2 MRPS5 PSME2 PSMD4 AHNAK2 BAIAP2 GNAS TARS1 PRDX2 PARN RPS7 TNIK NUDCD2 KHSRP ITGA5 ATL3 JPT1 NT5C3A NAA30 MAP4K5 ANXA11 UGP2 SFXN1 RBX1 ERC1 NDRG1 VAMP3 SRSF7 DNAJC8 TIPRL HMGA2 UFM1 CELF1 GIGYF2 DNAJC9 SMS SSR1 NCEH1 KIF5B XPNPEP1 COPS7B PTGES3 PSMB6 SCAMP1 PPP1CA PSMD1 MAP7D1 DDX1 HNRNPA2B1 PPP2R1A NAP1L4 HSPE1 NSFL1C EIF4G1 ICAM1 EMC8 PCBP1 SRCAP PRDX1 PSMA4 BCLAF1 MCM5 EHD4 PPAT GSTP1 MRPS18B DPF2 DDX18 NFXL1 RBM42 GPATCH4 PPID TRMT61A PGM1 RPS23 FUBP1 CCAR2 RAB7A MTIF2 PPL PDLIM1 RAD23B QSOX2 TRPC1 PSMD13 VAC14 NAPG CCT8 P4HB MYOF CFL2 RTCB ITGB1 EIF2D HM13 PAK4 PPT1 SSBP1 SPTBN1 PPP1R7 PFDN1 CCDC6 RPL38 SUMF2 PYCR1 KGD4 HADHA GRPEL1 SRPRB SCAMP2 ARHGEF10 HACD3 GNS PSMB8 RACGAP1 GPC1 SNX2 FEN1 FLYWCH2 ABHD12 GSS IST1 VARS1 DDX6 ZBTB38 DLAT FTSJ3 PTGIS MYH10 PKM SDC1 PPME1 CERT1 CAPN1 HDDC2 CD9 LUZP1 PSMD11 DSG2 NPM3 NOP2 PLEC B2M CCDC178 CARM1 NRBP1 RUVBL1 QTRT1 ATXN2L SLC25A6 EHBP1L1 RPL6 GPI POLR1G CYCS SBDS DNAAF5 ZNF185 PCBP2 FADS2 ZYX EEF1D MCM7 OGT TSLIG3B NSUN2 ABCF1 MPRIP SPTLC1 NDUFS4 CCDC80 SEC24B TTLL12 RPL18A EIF3J PARP1 MAP4 PPIA PSMD3 LAMP1 ZNRD2 MDH1 MYL6 ATP6V1B2 GDI1 HNRNPK MACROH2A1 ARFIP2 OAT HMGCS1 OGA EIF5 SEC24C RPL11 S100A16 ILF3 SMU1 RNF20 CACYBP ACOT9 CARS1 OPA1 USP11 CNDP2 EXOC7 ENDOD1 ATP6V1E1 G3BP1 EIF3A SLC1A5 CHCHD6 CHCHD4 GSK3B SNX1 GGCT SH3GLB1 COPB1 MTHFD1 UQCRC2 DDX27 ACO2 SHMT2 EIF5B RRP1 VCP DR1 NAPA PSME1 RNF40 CCDC124 NOSIP APMAP ATP6AP1 IPO4 FARSA NUFIP2 LRRC59 SOD1 FDPS TBCA SCD SLC3A2 PDAP1 HSF1 RANGAP1 CYFIP1 TPD52 SRSF11 BRCC3 H4C1 HSPA6 CANX MTREX SRP72 BIN1 PSMC1 BST2 CFL1 PQBP1 RTF2 TRIB1 HNRNPF FOSL1 CLINT1 CHCHD3 CDV3 RPL4 CARMIL1 ALDOC ATP5F1C ELOC HSP90AA1 PDCD5 GAK FTL KPNA3 ARFGAP2 EFHD2 MOGS SRSF1 COPS4 SKIC8 PRPF8 FLNA CAPG HSPBP1 ETF1 RPS5 PLOD3 ACACA RPL5 SYAP1 LETM1 KPNA1 TMX1 EPB41L1 KARS1 RPS20 DBI HSPA9 EML4 EPB41L3 MRPS31 METAP2 ANXA6 AK1 TPX2 EIF3B THOC3 DHX29 TMX3 CLPTM1 IAH1 SERPINH1 KDM3B RBM34 DYNLL1 THOC1 SYMPK PSMD9 NME1 PSMA2 ATP1B3 WBP11 OTUB1 CTNND1 RAD21 PCK2 TATDN1 PLOD2 GNG12 ARFGEF2 DPYSL3 ACAA2 PEX19 MARCKS RPL37A IGF2BP3 ACSF2 SSR3 PARD3 PTPN14 H3-7 COIL TPM3 IFT57 TRIR KRT7 RNF213 SEC63 CETN2 HNRNPM HSPD1 ACTR2 FXR1 HSPH1 TUBB FLNB LGMN VCL PRPS2 CDC42EP4 IL18 LIMA1 ERH AP2A1 NHP2 TRIP10 DBNL EIF4A3 DKC1 OPTN CD46 UBR4 XRCC6 DST SEC61B ENAH NNMT STAT1 NPC1 SMG9 TIMM50 HMGN1 UTP6 CCT5 LSM8 PBXIP1 RUVBL2 ESYT2 AMOTL2 SF3A3 DDAH2 DNPH1 TBL1XR1 PTMA KLC2 GTF3C4 CIT RARS1 CLPP PNO1 COPRS COG3 CMTM6 TSN RPS3A PDIA4 SLC16A1 ASPSCR1 RPS3 MAT2B CEP170 GTF2F1 PEA15 DYNLRB1 YARS1 VPS35 EEF1A2 TXN ERBIN PSMA5 CALB2 RPS11 DDX42 TMED9 FTH1 RANBP3 CAPZB EEF1B2 DDX3X MAPK1IP1L EPS15L1 RNF114 COX5B STAU1 CD109 TXLNB H1-5 TNXB NIBAN2 NENF SUB1 FLII ETHE1 PPP1R13L SACM1L PDHB SIRAL1 RPS13 TCEA1 COPB2 GALE EBNA1BP2 KRT19 SDF4 NDUFB1 HSPA2 RMDN1 IK GPS1 ANXA4 HDLBP RBM17 SH3BGRL3 MDH2 LEMD2 ALDH2 IPO7 H2AC21 NUP35 SRP68 ATG3 MESD PPA1 SETD3 ANXA5 BAG2 PSME3 ICAM5 MVP ITPA FAM120A PARK7 POLR2D GNL3 BTF3L4 HNRNPAB ACTN4 TMSB4X RNPS1 ARHGAP29 PSMD7 ARPC1B PEX14 UAP1 KPNA4 EEA1 NUP205 GLS GOLM1 ARPC5 CDH2 CROCC OARD1 GFM1 ELOA ACLY AHCY CIRBP PRDX6 MARCKSL1 GRIPAP1 SUCLG2 MAGED2 RPS25 TXNRD1 NUCB1 RPL21 CLTC ACOT7 DPYSL2 BLOC1S2 SLC16A3 ADD2 SEC16A YTHDF3 ARHGDIA FKBP5 PPIL1 IMMT HSP90B1 NUP50 HADHB IPO9 PARVA COL6A1 SPAG9 TPT1 RABAC1 NEDD1 SMC4 ATP5F1D IGF2R EXOSC7 MXRA7 LRRC41 EIF3G NOLC1 DDX46 PRPF40A UCHL3 FKBP15 UTP18 USP14 CD47 PAICS PPP1R14B HS1BP3 KNSTRN CCDC47 SEC61G IFITM3 RPL27A TPI1 SGTA GMPS DDX3Y NUMA1 CDC42BPB RPL10 STIP1 COPE DNAJB11 PTRH2 CEBPB PTPN11 UQCRB BUD31 CDC5L TIMM13 PCNP SVIL RPS6 TSTD1 LEMD3 ZC3H15 SERPINE1 SCAF4 SRPRA ECHDC1 PDIA6 ATP5PO RPL23A ATP2B1 HNRNPA3 GLO1 IARS1 FLNC CBFB ATP6V1C1 ARL2BP MYH9 HMGA1 ALKBH5 SLX9 TRIP6 ATP5PF STXBP2 MYBBP1A CTSZ EHD2 DCTN2 OSBPL8 ITGB4 AIDA NASP MYH14 PEPD TST PAWR NUP62 SPATS2 DEK CCT4 DNAJB2 RNH1 GPKOW DDX5 PGK1 COPG1 KIF21A HIGD1A CA8 EEF2 NUBP2 CLCC1 FAM114A2 NES VIRMA KRT18 SKIC3 EIF3M ERO1A G3BP2 CLIC3 HUWE1 EIF1 FKBP2 PICALM DDOST HMOX2 STRAP THOC2 GNL1 EPPK1 TPM1 XRCC5 UTP14A AKR1A1 GOT1 UBE2M SCAMP3 EPRS1 CENPF HNRNPH3 YWHAE ZFR RELA FSTL1 CDS2 CAST IWS1 STK10 EPB41L2 PLP2 CAD YLPM1 GAPVD1 CDC27 KRR1 HSDL2 PLS3 PKP2 GON7 PXN RPL24 CZIB SH3PXD2B COX17 DCTN3 YWHAG LRRFIP2 HIF1AN IMPDH2 PPP1R12A LARP4 WDR3 ATP2B4 PYM1 PTBP1 TPM2 HDGFL2 ERLIN1 TAF15 SLC25A11 SART3 FKBP9 DNM1L DHX9 OBSCN DHRS7 AHCTF1 RPL13 DNAJB4 TPR AARS1 MKKS SRXN1 RTN4 PAFAH1B2 MCAM TAX1BP3 CPNE1 CCN1 DTYMK VAMP8 YWHAZ PPP1R18 PYCR2 HYOU1 IDE TWF1 EHD1 CDC42 TSC22D2 RBM10 NDUFAF2 HSPA8 EIF3I DDAH1 LCP2 WDR1 CCT6A PSMB7 MAP2K1 PPP5C AKAP12 CORO1C NDUFV2 RBBP4 RPL9 RAB1A ADSS2 CAVIN3 COPA CUTA ATP6V1D DNAJA1 PIN4 DDX31 SP1 PSAP CD99L2 VTA1 SEC23B SMARCC2 IFI35 MLEC LYAR ANXA7 CPPED1 ALDH18A1 ITGA6 TAGLN CRIP2 SERPINB1 GATD3 SHFL CRIP1 RPS9 BLVRA SUCLA2 TUFM SOD2 G6PD MRE11 SELENOI ACADVL AAMDC SDAD1 LRPPRC KRT80 HMOX1 UBXN7 CENPV HAGH AKAP8 HP1BP3 VASP HNRNPDL SEC13 FH VPS26A PFKP NUP214 MANF RAN SLC35E1 MPST NANS PROC UBA6 NARS1 PRMT5 UFD1 METAP1 MAP1B RPA2 YBX1 FABP5 ATXN10 MIF ITGAV COPS3 EPS15 CCDC12 UBXN4 RPL35 SERBP1 HLA-A NDUFA2 NUP98 PDCD6IP POLR2E ALYREF USP47 ERP29 NUP54 BYSL KPNA2 PES1 REEP5 CCT7 PRKCA GPX4 IPO5 STX7 LSM14A ADARB1 PDXDC1 PFDN5 NEDD4 RPL10A GANAB SHC1 CHERP PEBP1 NSF TFG ALDOA PRKCI HSPA4 TOR1AIP2 TXNDC5 PPM1G ERP44 CLTB TMSB10 SNAP23 EXOSC3 YWHAQ COX5A PRDX4 EMD PDS5A GLMN PALM2AKAP2 GTF3C3 YARS2 OXSR1 PAFAH1B3 PON2 RPL7 ARMC9 PTBP3 PIN1 PTX3 ECSIT SND1 MCM4 FKBP3 GYPC STMN2 TGM2 TFRC RSL1D1 TOP2A SSRP1 NHERF1 RPS21 RPS18 BUB3 TBL2 EZR MRGBP AFDN RHOG OSBP FN3KRP EIF2S2 CAPN2 KTN1 ESF1 INF2 EIF4B TMEM165 SLK RCN1 CETN3 RFTN1 PAPSS2 MIEN1 RPS15 ELOB UCHL5 STT3A LIG1 LMAN2 TBC1D5 LRPAP1 YWHAH SMARCA4 ATXN2 DNM2 F8A1 CYBRD1 DYNC1LI2 SEC22B C12orf57 H1-4 GALK1 DLGAP5 ANXA3 TP53BP1 YBX3 TTC1 KRT9 ALCAM CPSF6 IGF2BP2 DNAH8 LRRFIP1 HEATR6 MSH6 RFC4 FAM107B GCLC DYNC1H1 STMN1 NUP210 LAMTOR1 VPS18 DLD ARPC3 UQCRFS1 PA2G4 SF3B1 CMPK1 NACC1 HK2 UBE2C ROCK1 EIF3E CNPY2 ARHGAP18 PAFAH1B1 UBAP2 S100A10 PAK2 TXN2 CDC26 CBR1 MDC1 SH3GL1 CAPZA1 NOP56 TCOF1 AHNAK UCHL1 TAGLN2 RPA1 GDI2 SIPA1L1 TMED10 MYL9 TMEM41B TRAP1 APEX1 LTA4H TOP1 ARHGEF1 NOP58 GNAI1 SCFD1 DDX23 NRP1 FARSB NCAPH RRBP1 RPL30 CLTA MRI1 ZWINT ZW10 RCN2 GSN CD99 TXLNA PFDN2 HNRNPU SMC3 SPATS2L BCL2L13 RPL15 TSPAN3 MOV10 PPFIA1 BLVRB RPL31 ACTR3 TRIP11 BANF1 COA4 VAPB ATP6V1A POGZ TYMP TOMM70 PSMF1 DLGAP4 EIF3K MTSS2 HLA-G TCHH C1orf198 WDR44 RPN1 POLE4 PSMD6 LARS1 SPARC PPP2R5D PFDN6 DAG1 LMCD1 EPS8 ASAH1 ENY2 PLIN3 NAP1L1 RPS14 FAU EFEMP2 SNW1 RPRD1B IRGQ ACIN1 CLIC1 LGALS3 CDC37 UBXN1 APRT SF3B3 CNOT12 NELFA PDZD8 RPL34 H1-2 IQGAP1 SF3B2 HNRNPR TFAM GOLGB1 EIF4G2 MYO1C SPR KIF4A RACK1 PPP6R3 EIF4A1 PDIA3 PSMD2 UBE2O MCCC2 MKI67 PSMC4 TPD52L2 U2SURP UBAP2L SMNDC1 NOP16 GNAI2 RBM8A CCT2 ELAVL1 THUMPD1 HNRNPH1 CAPRIN1 NDUFS6 PRRC2C IGBP1 AHSA1 IDH1 HDGF LASP1 MAP2K2 FASN PHGDH IDH2 ECI2 PGD CNN3 GOLIM4 CLIP1 TUBB4A APOB HSPB1 PRPF19 YTHDF2 RPL3 EIF6 NNT BZW1 SH3KBP1 HBS1L OXCT1 MATN2 C1QBP ANP32A UROD TRIM28 RRS1 SUMO3 MRPL40 CPSF7 ZNF326 NPM1 EDF1 GNG5 NAA10 S100A13 PSMA6 PSMC5 MTHFS GTPBP4 RRM2 ANP32E P4HA2 SFXN3 PSPC1 MTDH UACA SON CNP ACAT1 PDXK ASF1A SDHB ATP5PB GOLPH3 LMNA PSMC3 HINT2 STOM SPCS2 FUS PPP3CA RAI14 CAVIN2 TRIM25 SPART SFN PRKCSH TAF10 COPZ1 STRN CCDC93 PSMB1 ZNF593 EIF1B NQO1 SEPHS1 CA9 CXADR VDAC1 TYMS SUGT1 PUF60 AJUBA CAV1 RANBP2 EIF2A FXR2 LAMTOR4 NAA50 PSMC2 PTPN1 VPS4A YWHAB TIMM44 CSDE1 INA TANC1 ANXA1 PNKD DDX47 TALDO1 RAB11FIP5 CTTN AKAP13 RHEB SNRNP70 NUCKS1 SLC1A4 LGALS3BP EDC4 ACO1 ROCK2 ALDH1A3 ENO2 TOMM22 NDUFB9 TES RPL36 TARDBP MACROH2A2 EMC2 LRRC47 DPP3 BSG ITGA3 STAM NIBAN1 TJP1 SERF2 DDX21 KRI1 NAV1 RAD23A STAT3 BASP1 SRRM1 HECTD1 RBM14 NIT2 SMTN CBX1 PRKDC GLRX5 RRM1 CARHSP1 HYPK HSD17B4 BTF3 ZNF207 PSMB4 SF3B6 DCTPP1 MAP2K4 CCDC9 ADSL CD44 GPD2 FUBP3 NUP93 ATP2A2 CTNNA1 ANLN SRM PAPSS1 TBCB GJA1 RAB14 SNAPIN RTF1 CYRIB RPLP2 EIF4H COTL1 UTRN GART ECHS1 CHMP4B TKT HTATSF1 SKP1 CSE1L MTA2 HNRNPA0 TLN1 USP15 ANKRD2 LSM5 SARNP SMARCA5 CUL4B CALU FERMT2 RBM25 SNX3 ESYT1 LSM12 LPP P3H1 DARS1 PGM3 RDX NTPCR AGPS GGA3 LZTFL1 YIPF5 PSMA7 SRI EFTUD2 DPP9 ECE1 TUBB6 ZPR1 SHMT1 COX6B1 CSRP1 DNAJB1 TNS3 MSI2 APLP2 SMC1A EIF3L FDFT1 STX8 SMAD4 NACA PCNA RPL27 SACK1G MAPK1 RBM12 PSKH1 WASF2 NAXE SNU13 S100A6 PGLS TFB2M EPS8L2 PPFIBP1 ACTN1 DAB2 ADAD1 SQOR RBBP7 NPLOC4 TOLLIP CHLSN PLCG1 LACTB2 TMEM43 P4HA1 PTCD3 SNRPA1 NLN SLC25A3 HCFC1 GCN1 MRPL17 MYRF TP53RK BOP1 UBA1 LSM14B SRSF3 NDUFB11 RPL35A ACAT2 DAZAP1 DBN1 ALDH7A1 SNRPD2 HIBADH CISD1 FKBP4 RBM4 PGRMC1 RTRAF CS RRP8 POR PFDN4 KCTD5 ERGIC1 AKR1B1 TUBB3 FCRL3 SSR4 ALDH1A2 PDCD11 RAB2B NFIC ACTR10 GPX1 FN1 PLOD1 MTPN ESD PDLIM5 SMC2 MYO6 MCM2 DDX10 NAMPT DRG1 KIF11 NUDC VAPA VRK1 VMP1 YIF1A GCC2 SUCLG1 API5 UPF1 TEX264 VASN DNAJC11 BLTP2 MACF1 HGS CHMP6 UFL1 RPS27 DNAJC5 TMOD3 PYGB GSTK1 CASP4 PRPF6 ACTB XRN2 PGRMC2 BAG6 TCP1 HNRNPC PCMT1 HINT1 VTN RPL29 COLGALT1 MCM6 RAPH1 PSMG1 PSMD8 USP5 OSBPL3 SLTM ANKLE2 PABPC1 C12orf43 DNTTIP2 DENR MRPS14 CALR H1-3 ERGIC3 WARS1 SLC25A1 AK3 MELTF NCAPD2 PFN2 VAT1 DECR1 COPS8 ZC3H6 CYB5A ACTL6B POLDIP3 NEMF AAK1 MRPL4 PACSIN2 ZC3HAV1 DAP3 PTMS RTN3 SQLE NUCLEOLIN SF3B4 TBCE MKX SP100 SUPT5H PSME3IP1 MYO1E AIMP1 GAPDH SYNCRIP CFAP46 RBM7 TRA2B ADPRS PKN2 SNRPA EPHA2 RPS4X CKAP5 LMO7 PASK GSTO1 TXNDC9 C19orf25 LAP3 ETFB THBD CHMP5 MAPRE1 MAT2A GOSR1 ORMDL3 DUT REXO2 MRPL11 FBL SF1 PSMD12 ATP1A1 SMARCA1 STK24 EIF4E ARL2 AP3S1 GSDME SAP30BP TMBIM1 DIAPH1 DLST SMARCC1 RBM3 IKBIP DNAJA2 PHB1 DDB1 TRIP12 TPBG PDLIM2 UBE2V2 PTPN12 PNN KIF23 IDI1 GRSF1 YAP1 VIPAS39 TPP2 LMNB2 LGALS1 CNOT1 APP PRDX3 SLIRP SFPQ PXDN RAB2A BAG3 TOP2B ADRM1 RPS28 SEC23A PNPT1 POGLUT3 RPL8 DHX8 PML EMG1 TMX2 CD81 BID TRADD HMGB3 MCM3 S100A11 SORD LONP1 RPAP3 ANP32B HDDC3 COPG2 SMARCE1 CKB NOM1 PDHX RALY PDCD6 TMEM263 PITPNA HMGB2 HNRNPD AGAP2 LIMK1 H1-10 RPS12 JUN EIF2AK2 KPNB1 DFFA ILF2 ALDH3A2 USO1 ACTG1 RPL12 SCRN1 MTCH2 PBK ISG15 TPM4 RAB8A LDHA THBS1 SCARB2 PPIB GTF3C5 MCFD2 CYB5B DHX15 PYGL KRT8 CKS1B SEC31A MRPS23 MSN ARHGAP1 ARCN1 TRAM1 RPL28 UBE2Z RRP12 TOMM34 AGTRAP RPL18 AK2 HK1 CKAP4 SNX6 CCT3 RPLP1 GOT2 PLS1 SSB TSR1 MAP4K4 HEXIM1 POLE3 BAX PEG10 DYNC1I2 PABPC4 ASPH UBE2D3 CAPZA2 MAVS PPP1CC CERS2 CHTOP RAB5B PSMA3 MRPL30 RPL19 AGFG1 VDAC2 ARPC5L SLC7A5 PSMC6 SOWAHB RPL7A ETFA CTSB RPS8 UBE2K NDRG3 MATR3 PGM2 GGT7 LIMCH1 EIF2B5 RPL22 RANBP1 CAVIN1 PELP1 MYCBP SRPK1 CWC15 ACBD3 WRAP53 SNX5 SRP54 PRDX5 PPDPF AKT1S1 RBM39 CHMP4A TACC1 CTPS1 ASNS DDX17 ME2 LARP1 CAPNS1 GLIPR1 SRSF9 H1-0 SRSF5 RPS19 NEDD4L ARPC2 TMEM109 COX4I1 SPTAN1 DYNLT1 TMPO PSMA1 STOML2 MTAP ABCF2 NT5E SUMO2 HNRNPUL1 HSD17B10 UQCRC1 NUDT5 UTS2 LUC7L3 NAGK PPP1R12C TXNDC12 MAOA TXNL1 LAMB1 HSPA5 SDC4 PPP1CB CHD4 SART1 THBS3 SCP2 MECR RAVER1 U2AF2 RAB5C TMED4 ACTBL2 PTRHD1 BCAP31 EWSR1 AFAP1 GET4 CYB5R3 DNAJC2 CAV2 KRT10 CAND1 GBE1 PRMT1 XPO1 RPS2 ACTR1A SRP9 ARFIP1 RECQL NMT1 CIAPIN1
